Gene lists read by software from the paper's tables and supplementary files (Rummagene). Names were converted to human gene symbols, whatever the organism studied; row order is not kept.

Genes (6): FAS, FFAR2, FFAR3, GLP1R, LPL, PPARG
Column: fmicb-10-02176.nxml--Gene
Caption: GADPH was used as an internal control. Primers used for qRT-PCR were listed in **Table 2**  qRT-PCR primersFFAR2FFAR3GADPHGLP-1RACCFASSREBP-1cLPLPPARGAdipoFabp4

Paper: PMC6775471
